Paper: PMC6502852
Gene lists read by software from the paper's tables and supplementary files (Rummagene). Names were converted to human gene symbols, whatever the organism studied; row order is not kept.

Column: 41598_2019_43292_MOESM1_ESM.xlsx-Table-S7-Unnamed_1
Caption: capture targeted fragments for sequencing. The capture designed consisted of 16,784 probes (Supplementary Table **S1**)  Supplementary tables
Genes (6): ACTB GAPDH LIF NFKBIA TBP TNF
